Paper: PMC3523728
Source: Rummagene, which extracts columns of genes from supplementary tables. Genes are given as human symbols even where the study used another organism, and not in the table's order.

Column: v1.xml-Table_1-Gene_name
Genes (10): ITGAX THY1 CD44 CD24 MME CD14 NT5E VCAM1 ALCAM PTPRC
